Paper: PMC10661836
Source: Rummagene, which extracts columns of genes from supplementary tables. Genes are given as human symbols even where the study used another organism, and not in the table's order.

Column: 10571_2023_Article_1405.nxml--AcouStim_PoS_Tin_9
Caption: BDNF-AS*BDNFCDH23NTF3MALAT1*GDNFSNAP25MAP1BP2RX2MYO7ACAMK2GRETKCNQ4SYPNR3C1CACNA1DGFAPNGFTHGPHNNGFRNTRK3GRM7CREB1HIF1ACALB2FGF2MAP2SLC17A8EGFNOS2MBPNRG1NTSGJA1PCAT1*ANXA5SLC26A5WHRNVEGFACACNA1GNTRK1KCNJ10OTOFMAP2K1S100BPTPN11CA2GFRA1NRTNMIR210*NUDT6VIMSETD2TBC1D24PANX1ID1BTD*JUNUSF1MAFB
Genes (9): BDNF, CACNA1D, CDH23, KCNQ4, OTOF, P2RX2, RET, SLC26A5, TH

Column: 10571_2023_Article_1405.nxml--PoS_Tin_18
Genes (18): BTD, CA2, GDNF, GJA1, GRM7, KCNJ10, MAFB, MAP1B, MAP2K1, MBP, MYO7A, NRTN, PTPN11, SETD2, SLC17A8, SNAP25, TBC1D24, WHRN

Column: 10571_2023_Article_1405.nxml--AcouStim_Tin_12
Genes (11): CALB2, CREB1, EGF, GFAP, JUN, MAP2, NOS2, NR3C1, NRG1, NTS, SYP

Column: 10571_2023_Article_1405.nxml--PoS_9
Genes (9): ASIC2, CHAT, CPA6, DES, GRM8, LMNB1, MPDZ, MT-CO3, NOG

Column: 10571_2023_Article_1405.nxml--AcouStim_12
Genes (8): CALB1, CNTF, CYP19A1, MAPK10, NOS1, NTRK2, OPRM1, PVALB

Column: 10571_2023_Article_1405.nxml--Tin_21
Genes (19): ANXA5, CACNA1G, CAMK2G, FGF2, GFRA1, GPHN, HIF1A, ID1, NGF, NGFR, NTF3, NTRK1, NTRK3, NUDT6, PANX1, S100B, USF1, VEGFA, VIM

Column: 10571_2023_Article_1405.nxml--HSIP
Genes (6): CACNA1D, CALB1, GDNF, NGFR, NTRK1, NTRK2

Column: 10571_2023_Article_1405.nxml--Gene
Genes (56): ANXA5, BDNF, CA2, CACNA1D, CACNA1G, CALB2, CAMK2G, CDH23, CREB1, EGF, FGF2, GDNF, GFAP, GFRA1, GJA1, GPHN, GRM7, HIF1A, ID1, JUN, KCNJ10, KCNQ4, MAFB, MAP1B, MAP2, MAP2K1, MBP, MYO7A, NGF, NGFR, NOS2, NR3C1, NRG1, NRTN, NTF3, NTRK1, NTRK3, NTS, NUDT6, OTOF, P2RX2, PANX1, PTPN11, RET, S100B, SETD2, SLC17A8, SLC26A5, SNAP25, SYP, TBC1D24, TH, USF1, VEGFA, VIM, WHRN
